Gene lists read by software from the paper's tables and supplementary files (Rummagene). Names were converted to human gene symbols, whatever the organism studied; row order is not kept.

Genes (10): BMP2 COL1A1 GUSB NANOG PHEX POU5F1 RUNX2 SOST SP7 TBP
Column: mmc1.docx-0-Gene_symbol

Paper: PMC13584143
